Paper: PMC5348394
Source: Rummagene, which extracts columns of genes from supplementary tables. Genes are given as human symbols even where the study used another organism, and not in the table's order.

Column: oncotarget-07-81305.nxml--Sample
Caption: Incisional biopsy samples from 20 clinically diagnosed OLK (n=**1**)  The characteristics of patientsK1K2K3K4K5K6K7K8K9K10C1C2C3C4C5C6C7C8C9C10N1N2N3N4N5N6N7N8N9N10
Genes (16): C4A, C3, C5, C12orf57, C6, NR4A1, KRT5, C7, KRT1, KRT7, KRT9, KRT3, KRT10, C2, C9, KRT4
